Source: Rummagene, which extracts columns of genes from supplementary tables. Genes are given as human symbols even where the study used another organism, and not in the table's order.

Genes (12): AGRN COLQ EVA1A ITGA2B ITGA7 ITGB4 LAMB3 MMP1 MMP17 ROBO3 SLIT3 THBS4
Column: JCMM-28-e70010.nxml-TABLE_3-Id

Genes (108): ACAN ADAMTS1 ADAMTS10 ADAMTS14 ADAMTS20 ADAMTS4 ADAMTS8 ADAMTS9 AGRN AMELX AMTN BCAN BGN CCDC80 COL13A1 COL14A1 COL17A1 COL28A1 COL2A1 COL4A3 COL4A5 COL4A6 COL6A1 COL6A2 COLQ CSPG4 DCC DCN DDR2 EFEMP1 EFEMP2 EGFL6 EGFLAM EVA1A EVA1C FBLN1 FBLN5 FBN3 FGF9 FN1 FREM3 GPC5 HAPLN2 HMCN1 HMCN2 HSPG2 ITGA1 ITGA10 ITGA2 ITGA2B ITGA5 ITGA6 ITGA7 ITGB4 ITGB6 LAD1 LAMA1 LAMA2 LAMA4 LAMA5 LAMB1 LAMB2 LAMB3 LAMB4 LAMC2 LOXL4 MATN2 MMP1 MMP14 MMP17 MMP21 MMP26 MMP7 MUSK NID1 NTN1 OGN OPTC PAPLN PODN POSTN PTN RECK ROBO2 ROBO3 SDC1 SDC4 SEMA3B SERPINF1 SLIT2 SLIT3 SMC3 SMOC1 SPARCL1 SPOCK3 TENM1 TENM2 TENM3 TGFBI THBS2 THBS4 TIMP1 TIMP2 TIMP3 TLL1 TNC UNC5A UNC5D
Column: JCMM-28-e70010-s003.xlsx-diffgene-gene

Paper: PMC11345205
